Source: Rummagene, which extracts columns of genes from supplementary tables. Genes are given as human symbols even where the study used another organism, and not in the table's order.

Genes (82): IQGAP3, ARID5A, NEIL1, TRIM55, PRKAG3, PSMF1, FGF10, EME1, IRAG1, MEI4, PHC3, AGT, TEP1, CILP, DLG1, CFAP70, PKD1, MAST1, NFIA, LCK, AASDH, IL2RA, UBR4, MYBPC1, WDFY4, FAAP100, CPVL, CPT2, LARP1B, ENGASE, PPRC1, IL17RC, GATB, SLC5A5, PRG4, SP2, VWF, ITGA8, ZYG11A, QPCT, REV3L, SDE2, ABCA12, ZFYVE26, BCL2L14, CASR, AGER, BFSP2, MYF5, WDR18, HEXA, WFIKKN1, RPP38, CD79B, ABCC10, GEMIN5, VDR, PLCB2, SLC2A10, RUFY1, GPATCH1, ZNF462, NODAL, MACO1, DYNC2I2, NIBAN1, APPL1, HRH1, KMO, ANKRD1, FICD, USP8, ZFYVE19, CLEC7A, MTPAP, CLOCK, C5orf63, PRRC2A, DEF6, CEP164, GPAM, ADCY3
Column: mmc2.xlsx-Table_S7-Table_S7_The_convergent_amino_acid_substitutions_identified_in_4_692_orthologous_genes_among_three_groups_marine_mammals_Cetaceans_Pinnipeds_and_Manatee; mmc2.xlsx-Table_S7-Unnamed_2

Genes (7): EEF1A1, ORC4, ASXL3, PLCL1, XPO1, DCTN3, VPS35
Column: mmc2.xlsx-Table_S22-Unnamed_5

Genes (26): NUDT9, ETFBKMT, POLK, CAMSAP2, CCL14, SUPT20H, OSR2, ZNF140, CERS4, RAPGEF5, HNRNPA1, TFAM, LANCL2, NSL1, FBXO11, GRK5, GAPDH, SMUG1, LIX1, GRIP1, ATP1B4, SS18L2, NR1I2, ASXL3, TTLL2, TACR2
Column: mmc2.xlsx-Table_S22-Unnamed_6

Genes (11): MUL1, ERICH5, MTRES1, CRTC1, COMP, PIGS, POFUT2, SMCHD1, FAM43B, PNO1, POLG2
Column: mmc2.xlsx-Table_S23-Unnamed_5

Genes (5): VSX2, LARGE1, F5, FAM43B, DDX5
Column: mmc2.xlsx-Table_S23-Unnamed_6

Genes (8): MBOAT1, RBM24, ID4, E2F3, CAP2, STMND1, RNF144B, TPT1
Column: mmc2.xlsx-Table_25-Unnamed_4

Paper: PMC11910941
